Paper: PMC3759275
Source: Rummagene, which extracts columns of genes from supplementary tables. Genes are given as human symbols even where the study used another organism, and not in the table's order.

Column: BMRI2013-946206.nxml--Protein
Caption: have been reported to be deregulated in various cancers, thus contributing to aerobic glycolysis (**Table 1**)  Summary of reported alterations in proteins involved in metabolism in different types of cancerGLUT1HKIIPGIPFK1GAPDHPKM2LDH-A
Genes (6): GAPDH, HK2, LDHA, PFKM, PKM, SLC2A1
